Paper: PMC8658029
Source: Rummagene, which extracts columns of genes from supplementary tables. Genes are given as human symbols even where the study used another organism, and not in the table's order.

Column: ijms-22-12777.nxml--Biomarkers
Caption: This section will present the results of the categorization of each type of screen (**Table 1**)  Results of CRISPR screens for prostate cancerHNRNPLRBX1JMJD1CKIF4A,WDR62SPOPTLE3BRAFCDK12RNASEH2RAD9ATRME1/CCL2
Genes (8): BRAF, CDK12, HNRNPL, JMJD1C, RAD9A, RBX1, SPOP, TLE3
